Source: Rummagene, which extracts columns of genes from supplementary tables. Genes are given as human symbols even where the study used another organism, and not in the table's order.

Genes (47): MAP1LC3C, CTSD, ATG16L1, ERBB2, EGFR, CDKN2A, PPP1R15A, SPHK1, ATG101, CFLAR, FAS, GAPDH, PRKCQ, DLC1, HGS, VEGFA, ITGB1, CCL2, TP63, BAX, CLN3, BIRC5, ITGB4, MYC, SPNS1, IL24, ERO1A, CASP1, CX3CL1, APOL1, GRID1, CTSB, RGS19, ULK3, FOXO1, FADD, FOS, IKBKE, NRG2, CASP3, VMP1, CHMP4B, CXCR4, PTEN, ATG16L2, MLST8, P4HB
Column: Table_1.DOCX-0-Table_1_Autophagy_related_lncRNAs
Caption: correlation analysis with criteria of | R2 | > 0.4 and p < 0.05 (**Supplementary Table 1**)  Click here for additional data file

Paper: PMC8007922
